Gene lists read by software from the paper's tables and supplementary files (Rummagene). Names were converted to human gene symbols, whatever the organism studied; row order is not kept.

Genes (9): FMO5, TNFAIP6, AKR7A3, MT1H, SIDT2, MT1M, CAMK2N1, MT1X, CYP4X1
Column: fgene-13-888672.nxml--Gene_name
Caption: with biomarkers of immune cells in GC using the GEPIA database. As listed in **Table 3**  Correlation analysis between CAMK2N1 and biomarkers of immune cells in gastric cancer determined using the GEPIA databaseCD19CD79ACD8ACD8BCD4NOS2IRF5PTGS2CD163VSIG4MS4A4AITGAMCCR7HLA-DPB1HLA-DQB1HLA-DRACD1CNRP1ITGAX

Genes (19): NRP1, VSIG4, MS4A4A, HLA-DQB1, HLA-DPB1, CD4, CD19, CD8B, ITGAX, CD163, CD8A, PTGS2, HLA-DRA, CCR7, ITGAM, CD79A, CD1C, IRF5, NOS2
Column: fgene-13-888672.nxml--Biomarker; Table2.DOCX-0-Biomaker

Paper: PMC9452964
